Source: Rummagene, which extracts columns of genes from supplementary tables. Genes are given as human symbols even where the study used another organism, and not in the table's order.

Genes (61): ABCB11, ARHGEF10, ARMC5, B3GLCT, CEP290, CHAT, CKAP2L, CLCN7, CPS1, CRYAA, CUBN, CYP2C8, DCC, ERCC6, EWSR1, FDXR, FIBP, FKBP10, GH1, HOXA1, HSF4, HYDIN, IRS2, JUP, KCNMA1, KIF7, KMT2B, LTBP4, MAN1B1, MRTFA, MTR, MYLK2, MYO5B, NALCN, NUP107, PEX7, PKD1L1, PLCE1, PPP1CB, PRKCH, PRODH, PTPRC, SLC1A4, SLC34A3, SLX4, SPEG, STAMBP, STK11, STRA6, SYNE1, TK2, TRIM2, TRPC3, UBE3B, VIM, VPS11, WDR62, ZFHX2, ZFHX3, ZNF469, ZSWIM6
Column: 41431_2020_583_MOESM3_ESM.xlsx-Feuil1-Gene_refGene
Caption: Table with rare variants identified in the proband

Paper: PMC7609319
